Paper: PMC6877621
Source: Rummagene, which extracts columns of genes from supplementary tables. Genes are given as human symbols even where the study used another organism, and not in the table's order.

Column: 41408_2019_258_MOESM1_ESM.docx-5-Associated_differentially_expressed_mRNAs_1
Caption: of their associated mRNAs. A full description of our methods is included in the **Supplementary Material**  Supplemental material
Genes (13): ABL2 WASF2 IGFBP5 CD27 CCN2 HOPX TIA1 INTS6 CDK6 FLT1 TCL1B ACTN1 GADD45A
